Paper: PMC4123077 (part 1 of 2)
Source: Rummagene, which extracts columns of genes from supplementary tables. Genes are given as human symbols even where the study used another organism, and not in the table's order.

Column: cddis2014283x7.xls-2_overlap-TableS_2_2507_H3K4me3_bounds_in_HCT116_DKO_cells_only
Caption: Click here for additional data file
Genes (1805): TACSTD2 RIN2 GPR15 CD177 ADORA3 LEF1 BRPF1 TSEN34 FAM78A THSD1 FAM50B CELF2 PGBD3 TAC3 KRT72 SPMIP8 FRMD4B POU3F1 TMPRSS7 PDYN USP38 SIRT1 SMAD3 RDH12 KCNK12 SRRM1 PFAS SRPX SLC8A2 RHOT1 COL4A2 SCAF8 ESYT3 CHCT1 NTRK2 CHST9 PITPNM3 CNBP TREML2 SLC71A1 SIM2 RUFY3 NTRK1 ZGPAT RAB32 KCTD8 USP6 LIMD1 GLI3 PSMB3 PTGS1 PPP1R13L RERG CNOT8 SDR9C7 TTC22 KYAT1 GLP1R BICD1 PLD4 WDR75 C1QL1 ACE ADAMTSL1 SHANK2 PLEKHB2 SNAI3 PKN1 PHOSPHO2 GPS1 BMP3 FSCN2 ANKRD34B ZKSCAN7 WIPF1 NUS1 TCF7L1 SNURF ZNF426 SLC16A6 POTEB IL10RA INAVA NFYA MAN1B1 ABCB1 FEM1A LRRC42 TRDN SLC16A12 LILRB3 SLX1B RABL3 PLEKHO1 DUOX2 NEK5 ADRA2A LHFPL3 CKS1B CPEB3 LRRC24 DYNLRB2 YBX2 ZNF540 IGFBP1 PTPRM NOD2 RAX CX3CR1 ARFIP1 PCBP3 PXMP2 TRAPPC10 ASB1 FAM161B MS4A13 NEUROD1 NDUFAF5 RSPO2 NINJ2 ZNF300 NAB1 SMPD3 GNL3L PRDM1 L3MBTL4 ZNF234 LHCGR KLF13 BOLL PRSS33 B3GAT2 DNAI2 STXBP6 HFM1 LIX1L PSMC5 CYP2S1 MID1IP1 ERC2 PLXNC1 DERL3 GREB1 CFAP45 CALCR DCSTAMP EIF3L ITGA4 HENMT1 DKK2 CD27 GABRA4 DNAJC5 NME1 MT1A FAM111B CAMK4 APBB1IP DENND2A CCND1 IFITM1 RHOD CABP4 BCL7A CDH2 F2RL3 PROX1 ZMYM2 QNG1 IFNL1 DCDC1 HTR4 TMEM100 LRP2 SOST FAM110B CNDP1 ELOVL2 CYP2U1 UBE2B TPD52L3 CACNA1C DLX5 ABCB11 HIGD2B DDX19B DHX38 PACRG RPS6KB2 PPP1R3F MAP3K13 CHN2 SPART PDHA1 PDZD7 KIF15 SIDT1 POMC ADCY4 MRPS26 CTBP2 MRPL28 NHLH2 ZBTB35 DNALI1 JAML ATP6V0C SPAG8 HAND1 EFNA4 SLK GRIK4 HTT LIMS2 MRTFB LY6H GALNT4 SEZ6L2 OSR1 VPS16 GALNT8 CCDC77 GALNT1 HSCB NPAS2 AQP4 MGAT3 ASCL2 POGLUT2 CFI MANSC1 NPY5R ZNF528 KCNA4 MPPED1 PLEKHH1 LHX8 KLRD1 TSPAN14 ATOH1 KCNMA1 EVA1B MTA1 NUP58 NOTUM BSG SLC32A1 RPL10 TAF1D APLP2 NRIP3 ACAP1 EFEMP1 RASL10B ZNF615 ADCK5 TRPS1 HADHA TECPR2 ADAM33 NAB2 MLPH CXADR CNTFR DSTN LCMT2 HCLS1 RBP4 CERCAM LHX1 CSGALNACT1 MAMDC2 PRRG4 B3GNT7 PSMF1 ZNF45 ANKRD2 DIXDC1 SLC30A2 FANCM CYP4V2 SRRM4 MSS51 CHAF1A OPRL1 EIF3F RBBP8 SFR1 PTBP1 ZNF571 POLN CPQ AXIN2 RPRML PTH1R IGF1R TLR3 TMEFF2 TWIST1 TMEM25 PCCA CDC42BPG JAK1 MADD GPR20 PAQR4 CELF4 SLC6A19 DSEL FRMD4A ZBTB14 RNF152 FGF18 BEND7 WNT1 TTC19 NEURL1 CNGA4 JPH4 DNAH9 CNR2 ACRBP BTG4 MAP1LC3A ZNF132 SPATA13 IGFBP5 FBLIM1 CNGB1 ANXA4 BRINP2 DUSP29 SLC8A3 MBNL3 MYL5 TGFB1I1 XPO7 H4C16 AURKAIP1 ISM2 ALCAM CDA NPY1R NKX2-2 MT1M HOXC10 TXNDC2 DNM3 CEACAM7 LRCH1 ZNF461 GPX4 MT1F FAM107A PTPN4 MAL DPEP3 RANBP1 RECQL PKDREJ CXCL1 SPAG6 SIRPA CPZ DCLK1 UBA7 RASIP1 RNMT SNN GGA1 ABCB4 SMAP2 CALHM3 ARHGDIB DUSP9 ATP12A ERCC8 KNG1 HOXA3 RAMP3 RUNDC1 ENKD1 RPS5 C1QTNF4 CAPN15 ZNF468 HES5 SLC44A2 ERBB3 DBH DNAH11 KCNIP4 HOXC4 IER5 EPAS1 DBX2 GGT1 KCTD5 SLC18A1 ANKRD33 PAQR9 PRR11 ARHGAP20 SSPN KCNQ3 ME2 PCDH9 COL7A1 RNLS SYNE3 MRPL53 TMPRSS3 SP6 ZNF155 FEZ1 AAR2 AKAP13 ZNF256 BRIX1 CPEB1 CTSF LRRK2 KCNV1 CD1D SYT11 KCNJ16 ALDH1L1 PPP1R16B P2RX1 IZUMO4 NID1 FLT4 TRIM29 CSPP1 MIXL1 CPA6 ZSCAN10 MPG TMPRSS11F ITPR1 HMGA2 GAS1 PPOX B4GALNT2 PACSIN1 ACO2 DLGAP1 NGRN DIP2A CLPTM1 TERB2 PPP1R3D SLC66A3 SLC37A1 TFAP2E CYP26C1 GSX2 AFMID TRNAU1AP CHMP4C WLS FMOD UBE2I PURG GLRB ADCY8 PCSK2 PPP4R2 SSBP1 PORCN LTB4R2 NCAPH MC1R BICC1 GALNT5 ZNF510 SERPINB5 NDUFV2 ZFP3 SAMD9 C1orf105 VPS26B ANAPC4 NR4A3 ZNF488 TSPYL6 SCN2B HCFC2 EMILIN3 MARCHF10 MOXD1 ZNF260 KATNA1 BMPR1B WDR37 AGO2 IFI16 BNC1 APOL6 ADAMTS13 NOC4L PRUNE2 MAP7D1 HOXB8 IGFBP7 SUGT1 SLC24A3 GATA6 NEK11 DHRS7B XPOT MYOZ3 ADAMTSL3 CES5A ALX4 DAW1 C9orf50 CACNG7 ULBP1 PRTG ALDH3A1 FXYD4 AIFM3 CKLF SEC22A ZACN P3H2 LHFPL6 SMPD1 TRIM60 TMEM62 ACTL10 STAT5A MNS1 KANK1 DHH TFF2 SLC2A10 KIRREL3 GPR3 ABHD13 AK5 CALML5 PCDHA13 GLS2 ATP1B1 ITGA7 CACNA1D H2BC13 TAS1R2 MTMR7 FADS2 THBS1 GLIPR2 CCDC174 TMEM205 COPS4 GDF6 IGFBP4 NEURL2 FRG1 FAM227B C1QTNF2 CASD1 SFRP4 SUGP2 FAM3B JPH3 TMEM254 TFEB SCN1A CRISPLD1 SCARA3 SCN3A NFATC2 CD6 SPATA21 BCL2L13 TBC1D1 GUCY1B1 OGT NKD1 SGK2 GNA15 SLC60A2 GLRA3 CACNA2D1 CLVS2 DLX6 KCNJ12 OR13A1 TDRD1 TK2 BMP2 DMRTA1 NEUROG1 PLEKHA8 PTMS DCHS1 GFRA2 ANO5 ANKLE1 MTCL3 PEX5 ILDR2 HOXD9 SDR16C5 TIGD3 KIF17 MIA2 GPX3 ZIK1 CTNNB1 PTPN5 RHOQ CORO1A OXT LRRC57 ZNF599 CDC26 ABT1 SHISA4 ICAM2 LGSN TJP2 NOVA2 SPEN PTGIR GLIS1 AEBP1 DCDC2 CLIC6 VAV3 GATA5 GTPBP3 ABHD6 CORO2B ASAP3 CDV3 ZNF502 ODF1 ADAM23 ATCAY AMPH FCGRT POU2F3 RASGRF1 PIEZO1 C12orf42 CD38 IER5L KCNH7 CTSH DUSP26 ICOS NTN1 CPNE2 WBP4 PBLD THBS2 RIPOR2 CABYR PIP5K1A COL25A1 FRMD3 VIRMA ZNF501 IL1R1 HRH2 COL21A1 INSL6 TCN2 ABCE1 COG5 DRC2 EHMT1 ID1 LYPD2 SLC25A5 DDA1 C1orf53 SLC9A5 AMT ZC3H10 PARP3 QRICH2 BCL2L12 LEFTY2 WIF1 OR2B6 LHX4 TMEM126A TRIP6 ETNPPL CHD7 FGF20 SCN3B PDE1C P2RY6 GBP6 POU2AF2 PNRC1 ZNF366 MPDZ ELAVL2 HPDL OLFM1 CBX2 MYL6 HNRNPA3 SLC4A8 CAMKV EFCAB12 HOXA5 SRGAP1 FHOD3 TSPAN2 FAM177A1 CA4 ATP1B3 RASD1 KIRREL1 FST SPA17 ZNF703 KCNJ9 WDR44 LCT TEKT3 ISG20 SLIT3 ATXN2L AP2B1 LMNB1 CACNG4 SOX7 EVC SPIB IGF2R ZNF345 PHOX2A NXT1 ARL4A DUSP6 PRKCZ FADS1 TMEM45B PDLIM1 STAC JAM2 AFF1 KITLG SIVA1 RGS7 ZNF582 GARNL3 ARRB2 NDC80 SLC6A11 QPCT FOXF1 BAALC CREB3L1 AGO3 BBLN NPDC1 F7 OTOP1 KLF2 IFIT1 NCBP3 ANKRD7 SLC15A3 PIGQ LSM3 NKX2-3 HERPUD1 KCNS2 MPO CPT1B CDH23 GLI4 SLC22A12 SLC30A9 METAP1 TM4SF19 SCRN1 CALR ANO1 ENPP2 TBX21 GPR150 SPATA18 TSEN2 ZNF334 COL19A1 CD2 SHOC2 MDGA2 ADAM12 LRRC10 PCNX1 KCNK17 CHFR GALNT12 KIF1A LDLRAD4 CIMAP3 PRSS21 SECTM1 RPRD2 TPRG1 STRN3 EFS IRF2 MINDY2 SHANK1 ANO6 ARHGAP10 PRRG1 CHST10 LXN PARD6G WASHC5 MVK TCF20 CEP250 NMNAT2 NPFFR2 DAPK3 BANP OS9 RNF150 EFHB KCNIP3 CYTH2 PREX2 ARL10 PIEZO2 A1BG UBE2Z COL20A1 REC8 ZNF691 NDN DACH1 EMX1 PDXP TUB ASTN1 TMEM234 CLTC SRD5A1 CBFA2T2 SOX8 DEPDC5 THBD GDF7 ADIPOR2 KIF6 ETV6 GTF3C1 ANKRD45 HTR1E ABCD3 PRKCB MID1 ATP5F1A MAML3 CFAP70 STAMBP ST8SIA4 CD300LF URM1 H4C1 FLNC SEC16B GPRC6A PER3 FMNL3 FYRD1 CHMP5 TRAPPC12 APOBEC3D DAZAP2 FIGN BNC2 APOBEC3G ABCF3 SPACA1 ZNF32 GNA11 RCN1 SLC39A12 SAMM50 IGFBP3 TMEM52 CKM TAGAP SDC2 GLOD4 FGL1 DCTN5 LRRIQ1 AGFG2 HOMER2 PPP1R1A KCNC1 CADM2 SCN8A TPPP PLEKHA4 ELOVL4 TTLL6 EDNRB SLC17A9 ADAMTS8 IMP4 RGS20 ADAMTS5 NPPC CHAMP1 ADD2 PLPPR5 SEH1L DLEC1 ACOX3 RORA PSAT1 SLC26A5 RGS8 OGA ARMC3 FUS ROBO1 UPB1 GRAP NUP42 SGPP2 PIGB CAPS TPTE TSLP ATAD3A NCF4 H1-2 ZCCHC2 TNFAIP3 ADAT2 NCLN ATP6V1C2 OGFR LRRN4 UTP4 ZMYND12 DAAM1 XKR6 PRKCI PIWIL1 ACTG2 EPHA3 GIPC2 SP4 HIF1A P2RY2 CACNA1I NHSL3 NOVA1 TPM4 ETS2 MSC RBP5 KLF17 CDADC1 SOX5 MGAT5B SFRP1 UNC5C TUSC1 ZNF544 FAM111A SIPA1L2 ASB10 CNTN2 RIPK2 TSPAN16 ELMO1 SLC28A1 RPL3L ACSS1 FOXG1 ZNF354C RPRM TPCN1 ZNF331 ADCY1 CEBPD MAPK13 BBS9 ITGA1 WNT5A ACAD8 LRP3 ALOX15 PVR FRMD1 TNFRSF25 RANBP2 SLC34A2 TMEM207 SMIM11 LGALS13 TGM2 GRIN3A PRLR ONECUT1 TMED2 SLC35F1 RIC8B TRIM36 NRG1 CCNT2 SPIRE1 NR1D2 HCRTR2 ZFPM2 VIT CD79B MYOCD HDGFL3 KCNK15 G6PC3 PPP1R14D ADAMTS6 LAYN CHST1 FBXO7 CAPN12 AVPR1A SPATA19 ZNF662 ASGR1 MANEAL VASH1 CALCB MINDY1 TBX6 TEAD4 ZIC5 BHMT2 IQGAP2 ZFP42 ISCA2 PELI2 ESR1 CST11 RAB3C PUS3 RSAD1 GPX7 ALKBH3 CFAP91 NFATC4 H3-3A UBE2R2 CIC VPS4A MCHR1 MX1 CYP27A1 IL12B DEFB119 NPAS3 TPX2 MAF1 CARD14 ZHX1 PKIG TRIM61 VIL1 KCND3 MYEF2 MAPK10 MRPL41 FGF4 SLC6A9 SLC6A20 CD46 NR5A1 ZNF462 ATP6AP2 ACSL5 VIPR1 ZBTB46 ITPKA TMEM117 NPBWR1 UBXN10 FSTL4 ISOC1 FADS6 PNLIPRP1 TAF15 TPP2 LMX1B ZC2HC1C TMEM91 THNSL1 NCOA2 H2AJ CNPY3 SALL4 SYT6 REEP3 KCNA3 PAK6 MDFI OPRD1 MRM1 SIX3 STKLD1 CCDC63 CERS4 DDIT4L MRPL54 ABCG1 RABL2A PDCD6 MACROH2A2 TIMMDC1 HSP90B1 PLPP7 RIMS1 WNT9B ELP5 APOL1 CDH20 TJAP1 TAF11 PIWIL3 CDIP1 DUSP21 KDR KIF1B WNT8B PDE4D CPSF3 CDHR1 LRAT CNTN3 JSRP1 MSRA APOLD1 HS3ST5 TAOK1 MVB12B ABCA1 KCNT1 ANKMY1 DPY19L2 JAM3 ESRRA PSMD7 RAB5IF SCUBE1 SMAD1 PRB1 GABRB1 TLR9 CASP4 IGF2BP1 PLA2G4F ASB2 SRF LDLRAD3 FILIP1 GFER BRCC3 PKIA FUT9 PALM2AKAP2 FOXJ1 TMEM53 SLC45A4 STAB2 CYB561D2 NLRP5 ZNF266 NEUROG3 OCA2 HOXD11 SDK1 KCNJ4 DOK6 RXFP1 DHRS2 CNRIP1 BPIFB4 GPR162 CSDC2 OXGR1 TRAF4 PTGER3 OSM NEGR1 DYRK1B LTBP4 H2AC15 TBKBP1 MAGEA1 LCN1 DTNA ME3 H2AC8 ABCC8 SLC8A1 TNS4 CFAP53 UCHL3 SARM1 ZNF684 ST8SIA1 PDE6G SPARC STAC2 MATK CTC1 SUPT5H GBGT1 MRPL32 CASP14 ARHGEF26 PPP1R16A PPP2R2B ARMC8 KCNAB3 EPB41L3 PTPRS ZFP69B UCN GALNT16 EXTL3 ZNF285 ZNF587 CCDC106 PDGFD SLC22A3 FUT4 CSNK1G3 APCDD1 SACK1B MARCKS ATXN1 HLF UNC45B PRDM13 ADRA1D HTATSF1 RP1L1 ARPC1B MPP4 GABRA2 MAP3K8 RASEF IL17C GNAS AKAP3 ENG KLF1 KRT38 LEPR IFI27 SPX RHO TMPRSS4 ZSCAN18 SYNGR4 SFRP5 NGB CCDC39 TYROBP NECTIN3 ZNF419 CTCF CEMIP PTPRZ1 LGR5 DMBT1 STIMATE MAGEA8 TANGO2 MOCS3 MON1B ADRA1B DOT1L HPN C2orf15 FABP7 SPOCK1 TMEM108 EVX1 TUBB8 CYB5R2 ETV7 TRPA1 MYOM3 PTPRG NPHS2 RASSF2 PI16 GUCY1A1 SLC2A4 WNK2 LDLRAD2 TUBB2B HYAL1 PLCXD2 GPN1 CIROZ WNT3A TMEM92 TRIM32 DBNL CLDN5 XPO1 NPVF NPY PADI1 RPL19 KDM1A POLR2B SLC18A3 ADRA2B ZNF350 ZYG11A PPP1R8 AGAP1 G0S2 SLC4A2 ZNF718 PPP1R3C ZNF140 ADAM22 RGS11 DUSP23 LRIG1 RAD54L2 NAALADL1 PCSK5 NNT TGFBR1 DPYSL4 SKAP1 SLC16A11 IFT140 UTS2 OAS1 NT5M HS6ST3 CATSPER1 UROD DISC1 RAB22A TRIM38 ZNF71 KIF4A SLC30A8 RASSF3 HTRA1 SLC7A14 ZAP70 DLL3 ENTR1 ESRRG MAPKAPK2 TEKT2 ASXL2 ADAMTS10 PIMREG CSTF2 ABHD1 PLA2G3 U2AF1L4 CNNM2 SAP18 ST6GALNAC5 MED25 LRRC34 TEX14 JUNB CDYL2 RELN KIT XRCC5 HOXC6 SLC35G1 MAP3K14 PKP1 HTR3E NLRC4 PKNOX2 SDCBP2 ZNF648 KCNH5 EDIL3 ZSCAN29 RNF175 MYOM1 VSTM4 METAP2 BPIFA1 MT1G LBH FAIM PDE6B NUBP2 CCDC136 STX4 MYNN FOXO3 NAV3 PPP1R27 ZNF529 BZW1 ABCA13 FGD4 CUX1 MARK3 QPRT FBXO36 CRMP1 ERF CPAMD8 GALR2 EVC2 HSF1 CNDP2 XRRA1 USP5 MEIS3 TTC16 CIDEA ATP4B TRPV4 ACER3 TANC1 EDARADD MAGI3 TSPAN4 VPS13A HAPLN2 TTC7A BLOC1S5 S100Z CBX3 CD74 HS3ST3A1 FAM13C DGKD CPXM1 WT1 TH WNT3 SLC5A2 ACAD9 GDF1 GDF10 GTSF1L PNMA2 PRKD1 ANO3 DPYSL3 VIM TSHZ2 SLC6A15 SLC25A15 FEV RRAD MLYCD LAMA1 CCNE1 FN3K SALL2 AMIGO1 OLFML1 CYRIA SLC4A1AP ADRB2 EPHB1 CYFIP2 MYOD1 HOXD13 KAT8 FKBP11 SLC35A1 ST7 CELSR3 GJD4 CHMP4A RAB11B ARID3B URB2 TOX SPMIP5 KY ARFGAP1 PKD1L1 PECAM1 GCK PRKCSH FBXO24 ZNF569 EPHA4 ZAR1 NID2 WDFY3 GUCY1A2 FGF5 DCHS2 RABGGTB RIPPLY2 CMTM2 OPRK1 MANBAL OPCML THY1 GDF11 RNF17 ALOX5 ST3GAL4 CEP85L SOX17 KIRREL2 NCS1 RIPK3 NLRP12 KIZ MLLT10 FOSL2 MYH1 P2RX7 NOL4 DNAJA3 ERCC5 FUT8 EMP1 CD8A LGALS3BP MUC17 ANKH LASP1 NANOS1 GNGT2 TXNIP NFASC ZNF222 CYTL1 USP10 KLHL32 MFNG ABO SLCO5A1 NELL2 C6orf141 MAGEB1 GCNT2 SLCO4C1 KIF25 ALKAL1 VWF NGFR SBSPON TMEM186 CREM ZNF532 NUP214 TRPC3 CEPT1 BCL3 LIG3 CTCFL ZNF649 CETN1 RBMXL2 WDR48 RPL10L RGL4 HSP90AA1 NCKAP1L CIRBP MAN1C1 NCMAP RGP1 PSMD9 PDGFB RAC3 GALC ZFP82 ADCYAP1 DTX3 ZNF709 KIF5C WNT11 RIC3 TPPP3 YTHDF3 HTRA3 ZNF549 COLGALT2 MT1X PAK5 CD72 SF3B2 SLC5A3 SYT14 COQ10B DNAH7 CUEDC1 PRMT2IP ZNF610 SELENOO ZNF613 PILRB TRPM1 INHBB DSG3 PGR MSRB3 ZBTB49 CHMP2B ATP23 KCNMB3 BTN3A3 RHCG OR2AE1 MUC16 REDIC1 TMEM184C REM1 FZD2 TRAPPC2L CUL1 DGCR8 DRD4 SELENOW ZNF570 GPR88 MAP6 PLEKHH2 MICU3 ARHGAP28 ZKSCAN5 PPP1R3A TUSC3 NRROS EIF2AK2 HIC2 NRN1 GTPBP1 KCNB2 CLRN3 NIPAL1 FAM184A CDKL5 ALPL SLC17A3 CH25H LHX9 TMEM266 P4HA3 SLC26A2 BEND4 TMEM79 SLC13A5 TAC1 CLYBL CTIF OTX1 FBXL8 TLX1 PAPLN ANGPT1 ZNF701 RGMB GPR152 B3GAT1 SLC49A4 REL SEC61B RTN1 RWDD1 KCNK9 POP1 TGFBI RBM11 KIF23 PSCA GFRA1 TBATA NUDT2 DRAP1 THRA MAGEA10 CHST11 PUS1 PCIF1 SMARCA2 SLC24A4 KCNB1 TFG BAZ2B SLPI PYY SLC5A10 CUBN TCF15 ZNF30 RPL39L SYT10 SFSWAP SMCHD1 BMP1 NBPF14 USE1 GPR68 APOA5 TLL1 OSBPL6 SERPINA9 RRAGA PENK NSUN3 ADAMTS3 UPF1 ZNF583 RAB11FIP4 LGALSL VSTM2L FTMT ARMC7 OLFML2A ADAMTS1 ECEL1 SEPTIN4 ATF3 ITSN1 PLTP ALDH3B2 SPPL2C PEX5L KHDRBS3 GCAT NUDT4 ENTPD3 BIRC2 IDUA MEFV PPP1R14A ESPN GGN UCHL1 CCIN ZPBP KIF19 MYO3A ENPP6 ZNF214 CD276 NPTX2 TTC29 OAS2 SLC30A10 COLEC12 ACMSD GPR158 WDR17 SORCS3 SYT9 FXYD6 PIGX SHD UBE2E3 ZNF614 TMPO NEO1 MFRP AFAP1L2 PRDM8 CALR3 DUS2 MSANTD3 PRTFDC1 PARP9 ENTPD7 HOXB6 LTBP2 MBD6 APEX2 CLCN3 HOXD3 PAGR1 ZNF223 MALL VEGFC KLB

Column: cddis2014283x6.xls-Sheet1-Table_S1c_The_expression_profiles_of_476_genes_in_24_pair_matched_normal_colon_tissues_and_primary_tumors
Caption: Click here for additional data file
Genes (439): MT3 TM6SF1 FERMT3 AOPEP ZIK1 CILP SPMIP5 DYNLRB2 ZNF614 SYNM PDGFB NCKAP1L EFNB3 ADORA2A TRHDE JAM3 REC8 ENTREP1 DOCK10 PER3 LEFTY2 VWF RET PRDM8 MOXD1 CD79B BST2 MAGEH1 ZNF426 MAFB RASGRP3 FAM43B IFI44 ATP6V1B1 CALY QPCT CBS FST HOXD11 OAS2 RBM24 PI15 RND2 ZNF606 EFHD1 FNDC5 ERVW-1 GYPE RFTN2 SFRP1 DKK3 HOXD13 PPP1R3C ST8SIA1 ENG PLPP7 LAMP5 PLVAP SMPD1 SPOCK2 TM4SF18 CEP15 DCLK1 S100A4 SOX15 HSPB6 IRF9 ESR1 CKM SPMIP6 WFDC3 ENKD1 EFHC2 COL5A1 ROR1 SCARA5 ENPP6 CDO1 WIPF1 PNLDC1 ABCC8 GYPC PGM5 PNMA3 POU2F2 FAM50B TUSC3 CRMP1 BEX5 PML DCN BDKRB1 TAGLN3 PNCK SV2A PHACTR1 FNDC4 NDN COL6A3 SALL2 IFI16 CIART CRABP1 GBGT1 CNNM1 HOXD10 CPQ SNURF HBA1 DNALI1 HAPLN4 ELANE FOSB JAKMIP2 NELL2 EXO5 KCTD8 MAP3K8 TUB IFI6 SPON1 ALPL FLNC ALOX5 APOL3 SLC35F1 RERG HOMER2 NPY ZDHHC14 SNRPN NAP1L3 MRGPRF ADIRF GBP4 DDIT4L CRYAB TMEM59L DPF3 PTGDS TUSC1 MXRA8 FILIP1 IRAK3 DYSF SERP2 SLC2A5 GJA4 LDOC1 SCG2 LDB2 ADAMTS4 CD74 PDLIM4 CHFR SOX10 FAM184A PRKD1 CXCR4 RIMKLB TMEM108 HYAL4 TINAGL1 NMB H2BC21 GREM1 KCNK17 CDIP1 CETN1 SDK2 DNER GNG11 PNMA2 RTN1 ZNF529 TENT5B NIBAN1 OTUD6A MRC2 LAYN RAPSN NRXN2 CAVIN2 ARMH4 CLIP3 TBX2 NAALAD2 COL1A2 NPB IFI44L SEMA4A FNDC1 MT1M GPC3 ZFP42 TNFRSF1B ARMCX1 PPP1R16B RSAD2 EID3 CPXM1 POMC TMEFF2 AMT NUDT11 MYOZ3 XAF1 SPAG16 ARHGAP9 ASTN1 PPP2R2B CNRIP1 CAMK2B ABTB3 NNT SDC2 IZUMO4 WNT5B PDGFD COL24A1 DPYSL3 SMOC2 DHX58 GAL3ST4 ALDH1L1 THBS1 CD302 IGFBP3 NAALADL1 TLE1 PTGS1 HSPA2 BGN ZNF256 LAT CALB2 IL15 GAB3 CH25H GHR DACT1 ITGA9 GPX7 RBM11 HSPA6 SPOCK1 LDLRAD2 CTSF GABRB1 GCGR NCALD CLC SLC37A2 CYGB CIDEB RAB32 PPP1R14A CFAP91 TUBB2B MCAM NPTX1 ZNF662 RCN3 INA KCNT1 RASL12 TF ACSBG1 SLC16A11 SLITRK4 PDE6B TRO GLYATL2 HCLS1 B3GALT4 TSPYL5 CD68 TYROBP GMFG HSPA1A CDH2 STMN2 KCNIP3 FGD5 PCED1B HPD PIK3CG BCAT1 ZKSCAN7 HR ZNF285 KCNK12 TIMP2 ZNF550 TWIST1 MPDZ SLC1A7 CYP46A1 TFPI2 NGFR RGS11 CREB5 UCHL1 HSPA12B HDGFL3 ADA2 COL13A1 RNF150 IGFBP6 EVC FOXF2 SLC25A18 LHFPL6 PLAAT4 COX7A1 COL6A1 ADCY4 ADRB2 ELOVL4 NNAT CTSG TNFRSF19 GFRA3 FAM110B ADGRL2 TSPAN32 BASP1 NPTX2 CPEB1 TCEAL2 KIF1A EFEMP2 COL14A1 CYTH4 COPZ2 CPNE6 RASL11B IFIT3 GLRB GPR37L1 MPPED2 ARHGAP15 AEBP1 TCN2 VANGL2 HS3ST3A1 SLC8A2 THY1 HAND1 C1QTNF4 SLC16A8 ITM2A COLEC12 TPPP3 TCEAL7 SPARC IGFBP4 FEZ1 ZNF671 COL4A1 ZNF300 MAEL CIDEA COL21A1 RPL39L RGCC EPHA4 APBB1IP PHYHIPL UBA7 GSTM2 VAMP5 EYA4 NSG1 ARMCX2 VEGFC ZNF154 GJA1 GALR2 PRICKLE1 SLC15A3 SOX17 IFI35 ZNF350 ZEB2 MMP23B LIMS2 KCNN2 CHST10 ATP1B2 FZD9 NGF NEFL ZNF615 DTX3 APOC1 ADCY1 OLFM1 EPHB1 SYT11 BHMT PENK GBP2 RFTN1 KCNS3 C1QL1 TNC LINGO2 AK5 PADI4 ST6GALNAC2 PNPLA7 SNAP91 NEFH ZFP82 CSF1R DENND2A CHRM3 MATN2 PTH1R PEG3 ZNF331 CCDC8 BCL6B PAGE5 ANGPT1 LCP1 TIPE3 HSD11B1L DDR2 OXCT2 FOS EPHB6 PHOX2A ZSCAN18 HSPB8 RASD1 CAPS TGM2

Column: cddis2014283x11.xls-RT-PCR-Table_S6_Primer_sequences_for_RT-PCR
Caption: Click here for additional data file
Genes (11): DDIT4L HAND1 CDH2 ELOVL4 THY1 KRABD3 FBLN2 DHRS9 SFRP1 FOXF2 UCHL1
